Paper: PMC13527926
Source: Rummagene, which extracts columns of genes from supplementary tables. Genes are given as human symbols even where the study used another organism, and not in the table's order.

Column: v1.xml-Table_1-Strain
Genes (6): C6orf47 C3orf18 CLIC1 LACTB MSH5 GPANK1
